Paper: PMC12403285
Gene lists read by software from the paper's tables and supplementary files (Rummagene). Names were converted to human gene symbols, whatever the organism studied; row order is not kept.

Column: 40364_2025_815_MOESM1_ESM.pdf-4-Gene
Genes (6): PKP1, PFKM, HK1, PKM, PFKP, PFKL
